Source: Rummagene, which extracts columns of genes from supplementary tables. Genes are given as human symbols even where the study used another organism, and not in the table's order.

Genes (31): ACTB, ACTG1, ANXA6, APOB, APOE, AZGP1, BLMH, DZIP1, EEF1A1, ENO1, FARSA, GAPDH, H2BC21, H3C13, HSPA8, IFIT5, MYH6, PIBF1, PRDX1, PSMA7, RIC8B, RPL15, RPL5, RPL7, RPS16, RPS26, RPS4X, S100A9, SLK, TKT, TUBA1B
Column: fimmu-10-00613.nxml--Homo_sapiensgene_symbol
Caption: A total of 31 proteins were identified in the immunoprecipitate (IP) of VHSV-exposed RBCs (**Table 4**)  Mass spectrometry proteomic analysis of immunoprecipitated proteins from VHSV-exposed RBCsACTBACTG1ANXA6APOBAPOEAZGP1BLMHDZIP1EEF1A1ENO1FARSAGAPDHHIST2H2BEHIST2H3DHSPA8IFIT5MYH6PIBF1PRDX1PSMA7RIC8BRPL15RPL5RPL7RPS16RPS26RPS4XS100A9SLKTKTTUBA1B

Paper: PMC6476978
